Paper: PMC12341960
Source: Rummagene, which extracts columns of genes from supplementary tables. Genes are given as human symbols even where the study used another organism, and not in the table's order.

Column: Table1.xlsx-top_20-Gene
Genes (20): ACE, ADAM10, APOE, APP, BACE1, BCL2, BDNF, CASP3, GSK3B, HFE, IDE, IGF2, IL1B, INSR, LEP, MAPT, NPY, PLAU, PSEN1, TREM2

Column: Table1.xlsx-Sheet1-Gene
Genes (38): A2M, ABCA7, ACE, ADAM10, APOC1, APOE, APP, ATP5F1A, BACE1, BAX, BCL2, BDNF, BIN1, CASP3, CD2AP, CLU, CR1, EPHA1, GSK3B, HFE, IDE, IGF1R, IGF2, IL1B, INS, INSR, LEP, MAPT, MPO, NOS3, NPY, PICALM, PLAU, PSEN1, PSEN2, SORL1, TOMM40, TREM2

Column: Table1.xlsx-Sheet2-Gene
Genes (14): ACE, ADAM10, APOE, APP, BACE1, GSK3B, HFE, IDE, IL1B, INSR, MAPT, PLAU, PSEN1, TREM2

Column: Table1.xlsx-GDA_0_05-ACE
Genes (893): A2M, ABCA1, ABCA2, ABCA4, ABCA7, ABCA8, ABCB1, ABCB11, ABCB6, ABCC9, ABCG1, ABCG2, ABI3, ACAT1, ACHE, ACKR2, ACOT7, ACSL6, ACTB, ACTBL2, ACTG1, ACTG2, ADAM10, ADAM17, ADAM9, ADAMTS1, ADAMTS2, ADAMTS4, ADIPOQ, ADNP, ADRB2, AFF1, AGBL1, AGER, AGFG2, AGPS, AGT, AGTR1, AHCYL1, AHNAK, AHSA1, AICDA, AIF1, AIMP2, AKAP9, AKR1C4, AKT1, ALB, ALDH1A2, ALDH2, ALOX5, ALPK2, AMFR, ANK1, ANKRD31, ANKRD55, ANO3, ANO4, ANPEP, ANXA1, AP2A2, AP4M1, APBA1, APBB1, APCS, APH1A, APH1B, APLN, APLP1, APLP2, APOA1, APOB, APOC1, APOC2, APOC4, APOD, APOE, APP, APRT, AQP4, AR, ARAP2, ARC, ARHGAP20, ARK2C, ARL17B, ARVCF, ATM, ATP5F1A, ATP7A, ATP7B, ATXN7L1, BACE1, BACE2, BAX, BCAM, BCAS3, BCHE, BCKDK, BCL2, BCL2L2, BCL3, BDNF, BECN1, BIN1, BLMH, BLOC1S3, BLVRA, BMPER, BPIFA2, BRCA1, BRCA2, BZW2, C10orf71, C1D, C3, C4A, C4B, C4B_2, C5AR1, C9orf72, CACNA1G, CADPS2, CALB1, CALB2, CALHM1, CALM1, CALML5, CAPN1, CASP1, CASP12, CASP3, CASP6, CASP8, CASP9, CASR, CASS4, CAST, CAT, CAV1, CBLC, CBS, CCDC134, CCDC83, CCDC89, CCL11, CCL2, CCN2, CCR5, CCRL2, CD14, CD2AP, CD33, CD36, CD40, CD40LG, CD44, CD59, CD68, CDC42, CDC42SE2, CDCA5, CDH13, CDK1, CDK5, CDK5R1, CDKAL1, CEACAM19, CEACAM20, CEBPB, CEBPD, CELF1, CELF2, CETP, CFAP20DC, CFH, CH25H, CHAT, CHI3L1, CHMP2B, CHN2, CHRNA2, CHRNA4, CHRNA7, CHRNB2, CIB1, CLASRP, CLDN5, CLEC16A, CLMN, CLOCK, CLPTM1, CLU, CNR1, CNR2, CNTF, CNTNAP2, COL12A1, COL18A1, COL25A1, COL4A4, COLGALT2, COMT, COX5A, COX8A, CP, CPLX1, CPOX, CR1, CR1L, CRADD, CREB1, CREBBP, CRH, CRHR1, CRK, CRMP1, CRP, CRYAB, CSF1R, CSF2, CSF3, CSMD1, CSNK1D, CST3, CTNNA2, CTNNA3, CTNNB1, CTSB, CTSD, CUX1, CX3CL1, CX3CR1, CXCL10, CXCL8, CYCS, CYP19A1, CYP2D6, CYP3A4, CYP46A1, CYP8B1, DAB1, DAPK1, DAPK2, DBH, DBN1, DCAF7, DCHS2, DCTN4, DDR1, DDX25, DECR1, DENR, DHCR24, DHRS11, DKK1, DLD, DLG4, DLST, DLX5, DMXL1, DNAH8, DNM1, DNM1L, DPP4, DPYSL2, DSCAML1, DSG2, DST, DYRK1A, ECE1, EDEM2, EDN1, EEF2, EEF2K, EGFR, EGR1, EHMT1, EIF2AK2, EIF2AK3, EIF2S1, EIF3E, ELANE, ELAVL2, ELMO1, ENO1, ENO2, EPDR1, EPHA1, EPHA4, EPHB2, EPHX2, EPO, ESCO1, ESR1, ESR2, ETS2, EXOC3L2, EXOC4, EYA4, F13A1, F2, F2R, F2RL3, FAM181A, FANCD2, FARP1, FAS, FBXL7, FCN2, FERMT2, FGF1, FGF10, FGF2, FHL5, FKBP4, FKBP5, FLT1, FMN2, FN1, FNIP1, FOS, FOXO3, FPR2, FRMD4A, FSIP1, FUS, FYN, FZD4, G3BP1, GAB2, GABPA, GABRA2, GABRG3, GAL, GAP43, GAPDH, GAPDHS, GATA1, GCG, GCHFR, GDF2, GDNF, GEMIN7, GFAP, GGACT, GH1, GIP, GJA1, GLIS3, GLP1R, GLUL, GOLIM4, GPC6, GPR141, GPR151, GPR3, GPRC6A, GRAP2, GRIA1, GRIA2, GRIN2A, GRIN2B, GRK5, GRM2, GRM5, GRN, GSAP, GSK3B, GSN, GSR, GSTK1, GSTM1, GSTO1, GSTO2, GSTP1, GSTT1, GTF2H1, HAMP, HCLS1, HCRT, HDAC2, HDAC6, HDAC9, HECW1, HERC2, HFE, HIF1A, HLA-A, HLA-DRB1, HLA-DRB5, HMGA1, HMGB1, HMGCR, HMOX1, HP, HPGDS, HSD11B1, HSD17B10, HSD17B13, HSD17B7, HSF1, HSP90AA1, HSPA1A, HSPA1B, HSPA4, HSPA5, HSPA8, HSPB1, HSPD1, HSPG2, HTR2A, HTR6, HTRA1, HTRA2, HTT, HYI, IAPP, ICAM1, IDE, IFNB1, IFNG, IGF1, IGF1R, IGF2, IGF2R, IGFALS, IGFBP2, IGFBP3, IGSF23, IKBKB, IL10, IL12A, IL13, IL17A, IL18, IL19, IL1A, IL1B, IL1RN, IL2, IL23A, IL2RB, IL33, IL34, IL4, IL6, IL6R, INPP5D, INS, INS-IGF2, INSIG1, INSR, IQCK, IRF2, IRS1, ITGAM, ITM2B, ITSN2, KALRN, KAT5, KAT8, KAZN, KCNIP3, KCNN2, KDM1B, KHDRBS1, KHSRP, KL, KLC1, KLK6, KLK8, KNG1, KRABD1, L3MBTL4, LAMA1, LAMC2, LAMP1, LARS1, LBP, LCN2, LDLR, LEP, LGMN, LGR6, LIN28A, LINC02210-CRHR1, LIPG, LPA, LPAR3, LPL, LRAT, LRP1, LRP2, LRP8, LRRK2, LTBP2, LUZP2, MADD, MAOA, MAOB, MAP2, MAPK1, MAPK10, MAPK14, MAPK3, MAPK7, MAPK8, MAPT, MARK1, MARK2, MARK4, MCIDAS, MED12L, MEF2C, MEFV, MEGF10, MEIKIN, MEIOSIN, MFAP1, MFN2, MICAL2, MIF, MME, MMP14, MMP2, MMP3, MMP9, MNAT1, MOBP, MOK, MPO, MPZL1, MRGPRX1, MRGPRX3, MRGPRX4, MS4A4A, MS4A4E, MS4A6A, MSC, MSH2, MSMB, MT-CO1, MT-CO2, MT2A, MT3, MTHFD1L, MTHFR, MTOR, MVP, MYC, MYCL, MYO16, NAT2, NCS1, NCSTN, NDRG2, NDUFA12, NDUFAF6, NECTIN2, NEDD9, NEFL, NES, NFE2L2, NFIA, NFIB, NFIC, NFIX, NFKB1, NGB, NGF, NGFR, NIT2, NKAIN2, NKAIN3, NKPD1, NLRP1, NLRP3, NME8, NOS1, NOS2, NOS3, NOTCH1, NPC1, NPY, NQO1, NR1I2, NR3C1, NRG1, NRGN, NTF3, NTN1, NTRK1, NTRK2, NTSR1, NUP62, OGA, OGDH, OGG1, OLR1, OSBPL6, OTOF, OXER1, P2RX7, P4HB, PAEP, PALM2AKAP2, PARP1, PARVB, PAWR, PCDH11X, PCSK9, PDCD1LG2, PDE4A, PDE5A, PDE7B, PDIK1L, PECAM1, PGRMC1, PHF1, PHF14, PICALM, PIK3CA, PIK3CB, PIK3CD, PIK3CG, PILRA, PIN1, PINK1, PLA2G1B, PLA2G2A, PLA2G4A, PLA2G6, PLA2G7, PLAU, PLB1, PLCB1, PLCG2, PLD3, PLG, PLPP4, PLTP, PLXNA4, PMS2, PNPLA7, POLD1, POLDIP2, PON1, PON2, POTEF, POTEM, POU5F1, POU5F1B, PPARA, PPARG, PPARGC1A, PPID, PPIF, PPP1R37, PPP1R3B, PPP1R42, PRDX2, PREP, PRKAA1, PRKAA2, PRKAB1, PRKCA, PRKCB, PRKN, PRNP, PRRC2C, PRRT2, PSEN1, PSEN2, PSENEN, PSIP1, PSPH, PSPN, PTBP1, PTEN, PTGS1, PTGS2, PTK2B, PTPA, PTPN1, PTPRA, PTPRC, PTPRG, PVALB, PVR, PYY, QPCT, RAB3D, RAB4A, RAB5A, RAB7A, RAC1, RANBP9, RAPGEF6, RBFOX1, RBM45, RCAN1, REG1A, RELB, RELN, REN, REST, RIDA, RIPK1, RMDN1, RMDN2, RMDN3, RNF19A, ROCK2, ROS1, RPSA, RSPO4, RTN3, RTN4R, RUNX1T1, S100A1, S100A9, S100B, SAMD9, SAP30L, SCARB1, SCIMP, SDR42E2, SERPINA1, SERPINA3, SERPINE1, SERPINF1, SERPING1, SET, SETD7, SGK1, SGK3, SGSM3, SH2D4B, SH3RF1, SHANK3, SIGLEC7, SIGMAR1, SIMC1, SIRT1, SIRT2, SIRT3, SLC11A2, SLC16A7, SLC17A7, SLC1A2, SLC24A4, SLC25A48, SLC2A1, SLC2A3, SLC2A4, SLC30A4, SLC30A6, SLC4A8, SLC52A2, SLC6A3, SLC6A4, SLCO6A1, SMUG1, SNAP25, SNCA, SNCB, SNCG, SNX9, SOAT1, SOD1, SOD2, SORCS1, SORCS3, SORL1, SORT1, SOX2, SP1, SP6, SPI1, SPON1, SPPL2A, SPRED2, SPTBN1, SQSTM1, SREBF2, SST, ST18, ST3GAL4, ST6GAL1, STAG3, STAT3, STEAP1B, STH, STK32B, STRADA, STXBP3, SUCLA2, SUCLG2, SUMO1, SYBU, SYK, SYN1, SYNJ1, SYNM, SYP, SYT1, SZT2, TARDBP, TCF3, TCF7L2, TF, TFAM, TFCP2, TFEB, TFF1, TFRC, TGFB1, TGFB2, TGM2, TGM6, TH, THSD4, THY1, TIMP1, TLN2, TLR2, TLR4, TMC5, TMED10, TMED9, TMEM106B, TMEM132C, TMEM97, TNF, TNFRSF1A, TNFRSF1B, TNRC6A, TOMM40, TP53, TP63, TPI1, TPP1, TPPP, TREM1, TREM2, TRIP4, TRIQK, TRPC4AP, TRPM1, TRPM2, TSHZ1, TSPAN16, TSPO, TTBK1, TTR, TUBA1B, TULP4, TXNIP, TYROBP, UBB, UBE2L3, UBQLN1, UBXN11, UCHL1, UNC5C, UPK3B, UTRN, VAT1L, VCAM1, VCP, VDAC1, VDR, VEGFA, VIM, VLDLR, VPS35, VSNL1, WAC, WDR41, WWC1, WWOX, XBP1, XPR1, XRCC1, YWHAZ, ZAP70, ZCWPW1, ZGLP1, ZNF232, ZNF292, ZNF813, ZNF862
